Paper: PMC8220388
Gene lists read by software from the paper's tables and supplementary files (Rummagene). Names were converted to human gene symbols, whatever the organism studied; row order is not kept.

Column: v1.xml-TABLE_3-Gene_Symbol
Genes (46): CORO1C UAP1L1 ITGB2 ACO2 MDH2 VPS35 HSPA1A LCP1 MVP MSN ITGB3 NAP1L1 VCL COPS4 HEXA HEXB P4HB SDCBP RPLP2 TFRC KPNB1 ATP6V1F NUCLEOLIN HSPA4 RAB7A PPP2R1A FSTL1 EHD1 DSP CALR ATP5F1B TUBB6 TGFBI ARPC3 SPP1 RAC2 HSP90B1 FTH1 ACTN4 C1QB PSMB5 EFEMP1 HSPA1B ACTR2 CS ATP6V1A
